Paper: PMC7048317
Gene lists read by software from the paper's tables and supplementary files (Rummagene). Names were converted to human gene symbols, whatever the organism studied; row order is not kept.

Column: ppat.1008307.s001.xlsx-RNAseq-AS-Unnamed_1
Caption: [mean fold change (Δ)] from 11,406 host RNAs detected from 5342191 or DMSO-treated cells (**S1**)  RNA-Seq dataset presenting genes with significant changes in alternative splicing in cells treated with 5342191.(XLSX)  Click here for additional data file
Genes (322): AAR2, AATF, ABCB6, ACAD10, ACBD5, ACO2, ACOT9, ACVR2A, ADARB1, ADNP, AHCYL2, ALDH16A1, ALDH5A1, ALKBH8, AMPD2, ANAPC1, ANAPC4, ANKRD28, ANKRD9, AP1G1, AP1M1, APLP1, ARVCF, ASAP3, ATR, AZI2, BABAM2, BAG2, BAG6, BAZ1B, BCKDHB, BCL2L1, BICC1, BICRAL, BLTP1, BLTP3B, BLZF1, BMS1, BTAF1, CACNA1H, CARMIL1, CASP8AP2, CCDC150, CCNE2, CCNG1, CCT4, CCT6A, CDAN1, CDCA2, CDCA7, CELF1, CENPE, CENPF, CEP170, CEP250, CERT1, CHCHD3, CHCHD7, CLCN6, CLPTM1, COL27A1, CRAMP1, CRELD2, CTTNBP2, CUEDC2, CUL4A, CXXC1, CYLD, DAGLA, DCAKD, DCTD, DCTN2, DDX11, DDX17, DDX18, DDX24, DDX54, DENND1A, DHX30, DMXL1, DNM1L, DOCK11, DOCK9, DPY19L3, DPY19L4, DUSP11, EFNA1, EML2, EMP3, ERBB2, ERCC8, ERMP1, ESS2, ESYT1, EXOC3, EXOSC8, FAIM, FAM241B, FASTKD1, FBF1, FBH1, FBXL17, FBXL2, FIBP, FNBP4, FNIP1, FUBP1, FUCA1, GAK, GFM2, GIT1, GLB1, GMIP, GOLGA5, GPHRB, GREB1L, GUCD1, GUF1, HNRNPAB, HOXC4, HPS3, HTRA2, HYAL3, IFT88, IGHMBP2, ILKAP, INO80, INSIG2, INVS, ISY1, ITGA5, KIAA0586, KIAA1549, KIF1B, KIRREL1, KITLG, KLHL29, KMT2C, KXD1, LIMCH1, LRBA, LRP5, LTBP3, MAGOHB, MAP3K9, MAP4K2, MAP4K4, MATN2, MBD1, MBTD1, MCTP1, MED12, MEGF9, METAP1, MICU2, MIIP, MLKL, MRPL52, MRTO4, MSLN, MTOR, MVP, MXD3, MYO9B, NAP1L4, NCBP1, NCOA5, NCOR2, NCSTN, NEURL1, NIBAN2, NKIRAS2, NME4, NMT1, NPEPPS, NSMCE1, NSUN2, NUF2, NUP188, NUP205, ODF2, OGT, P4HA2, P4HB, PATJ, PATZ1, PCBP2, PCBP4, PCNX3, PDCD4, PDCD6IP, PDE8B, PGGHG, PGM2, PIAS2, PICALM, PICK1, PIKFYVE, PIP4P2, PNPLA6, POGZ, POLA1, POLH, PPIP5K2, PPP1R26, PPP2R3B, PPP3CB, PPP4R3B, PREB, PRORP, PROSER1, PRRC2B, PRTG, PRXL2B, PSMA5, PTPN1, PTPN4, PWWP2A, RAE1, RALGAPA2, RBM48, RBSN, RCN2, RELA, RFX3, RIOK3, RIOX2, RNF215, RNF31, RPS6KB1, RRM2B, RRN3, RTTN, RUFY2, SAMM50, SAP130, SEC31B, SESTD1, SETD3, SF3B1, SH3GL1, SLC19A2, SLC25A15, SLC25A24, SLC25A40, SLC33A2, SLC35G1, SLC4A7, SLC7A6, SMARCA4, SMARCD2, SMG5, SMPDL3A, SNRK, SNX2, SNX4, SOS1, SP110, SPHK1, SREK1, SRP68, SRSF2, SSX2IP, STAG1, STAM, STIL, STK11IP, STK39, STT3B, SUPT20H, SYNJ2, TAOK2, TAOK3, TATDN2, TBCK, TBL1Y, TCERG1, TCF19, TIA1, TINAGL1, TMEM138, TMEM219, TMOD1, TNIP2, TNPO2, TRABD, TRAPPC1, TRMT13, TTC31, TTLL5, TUBGCP5, UBP1, ULK3, UNK, UPF3B, UQCC2, USP20, USP32, USP37, USP40, USP5, VAMP1, VIPAS39, VIRMA, VPS13C, VPS13D, VPS41, WDFY3, WDR90, WDR91, WHR1, WRN, XPC, XPO4, XRN2, YME1L1, ZC3H7B, ZDHHC13, ZER1, ZNF317, ZNF445, ZNF770

Column: ppat.1008307.s003.xlsx-RNAseq-GE-Unnamed_1
Caption: change (Δ) from 11,406 host RNAs detected from 5342191 or DMSO-treated cells (S1 and **S3**)  RNA-Seq dataset displaying significant changes in gene expression in cells treated with 5342191.(XLSX)  Click here for additional data file
Genes (517): AADAT, ABCB8, ABHD16A, ABHD3, ACADSB, ACAP2, ACBD4, ACD, ADAR, ADGRD1, ADI1, ADM2, ADPGK, ADPRM, AKIP1, ALDH9A1, ALKBH2, AMH, AMIGO3, AMOTL2, ANKFY1, ANKRD9, ARF6, ARHGAP11A, ARHGAP26, ARHGAP42, ARHGEF2, ARHGEF5, ARMC10, ARMH3, ASMTL, ATF4, ATF5, ATP6V0E1, ATP6V1C1, B3GALNT1, BBS5, BBS7, BCAR1, BCOR, BIRC5, BPNT1, BRMS1L, BTBD2, C12orf76, C15orf61, CA5B, CAD, CARS1, CBARP, CBX8, CCDC61, CCDC88B, CCN2, CCNB1IP1, CCNE2, CCNF, CD44, CD47, CDC42SE1, CDK8, CDYL, CEBPB, CENPI, CENPM, CENPN, CENPU, CEP57L1, CEP76, CERK, CFAP263, CFAP36, CFAP410, CFAP97, CFDP1, CHD8, CHML, CISD2, CITED2, CLCC1, CLK2, CLPTM1L, CMBL, CMTM1, CMTM4, CNOT7, CNPPD1, COA1, COG1, COMMD1, CPNE1, CRYZL1, CSGALNACT2, CTU1, CYB561D2, DALRD3, DCAF12, DCTD, DDX5, DDX60, DEGS1, DHRS1, DHX34, DNAAF19, DNAJA3, DNAJC1, DNAJC5, DNPEP, DOP1B, DTWD1, DTWD2, DUSP1, DUSP7, DYM, EBAG9, EEF1A1, EEIG1, EGLN1, EIF4A2, ELOVL6, EMC3, ENY2, EPM2AIP1, ERLIN1, ESRRA, EVA1B, EWSR1, EXPH5, FAM156A, FAM167B, FAM193B, FAM217B, FANCE, FANCI, FASTKD1, FBXL3, FBXO28, FBXO36, FBXO38, FBXO9, FDX1, FERRY3, FHIP2A, FIP1L1, FITM2, FKBP15, FKBP3, FKBP7, FNIP2, FNTB, FXYD5, FZD4, G6PD, GALE, GARNL3, GET1, GINS1, GINS4, GIPR, GLUD1, GMEB1, GOLM1, GPR146, GPR157, GPR75, GPRASP3, GRAMD1A, GTF3C1, HAGHL, HAT1, HAUS6, HDAC2, HEBP1, HIGD1A, HMGA2, HMGN3, HMGN4, HNRNPK, HPS5, HSPB8, HYAL3, ICAM1, IFI35, ILKAP, INO80C, INPP5E, INPP5K, IRAK2, ISCA1, ISCU, ITGA2B, IVNS1ABP, JRKL, KAT8, KBTBD7, KCTD7, KIAA0825, KIAA1143, KIF16B, KIF3B, KITLG, KLHDC3, KLHL25, KLHL9, KMT5A, LACTB, LACTB2, LDAF1, LMAN2L, LMF2, LMO7, LRMDA, LRPPRC, LRRC3, LRRFIP1, LUZP1, LYST, MACIR, MACO1, MAGT1, MAP2K4, MAPK1IP1L, MARCKS, MARK4, MAT2A, MB21D2, MCM6, MCM9, ME1, MED15, MED17, MED20, MED31, MED9, MEIS2, MEPCE, METTL16, METTL25, METTL4, MFSD11, MICAL2, MICU2, MINPP1, MIS18A, MLF1, MOCS2, MORC3, MRPL42, MRPS18B, MRPS25, MRTFA, MSH2, MSL2, MTA1, MTBP, MXD3, MYBBP1A, NAA16, NACC2, NADK2, NCOA5, NDFIP1, NDOR1, NDUFB3, NIT2, NLK, NLN, NMI, NOAZFP, NOB1, NOL4L, NPIPB3, NRGN, NSMF, NT5DC2, NT5DC3, NXT1, OAS3, OCEL1, ONECUT2, OPN3, OSR2, OXTR, P2RY6, PACSIN2, PAFAH1B1, PAIP2, PAK1, PAQR7, PARP12, PARP16, PATL1, PCBP2, PCK2, PCLO, PDCD6IP, PDE4D, PDGFB, PDLIM5, PDZD8, PER2, PEX14, PEX19, PFDN4, PGGHG, PHAF1, PHC2, PHETA1, PHF10, PHGDH, PHLDA1, PHLDB3, PHTF1, PICALM, PIGL, PIK3CD, PLAA, PLCG1, PLGRKT, PNN, POLL, POLR2D, POLR3E, PORCN, PPIE, PPP1R12B, PPP1R26, PPP1R3D, PPP1R7, PPP2R1B, PRKD2, PROSER3, PRPF18, PSAT1, PSEN1, PTP4A3, PTPN3, PXK, PXMP2, RAB11FIP5, RAB18, RAB1A, RAB35, RAB3D, RALGPS1, RAP1GAP2, RB1, RBCK1, RBM12, RCC1L, RDH5, RER1, RFC5, RFNG, RGPD8, RGS12, RHOT1, RIC8B, RNF113A, RNF13, RNF20, RNF5, RNFT2, ROR2, RPGRIP1L, RPIA, RPL10A, RPL3, RPL31, RPL7, RPL7A, RPUSD3, RSAD1, RSL24D1, RTTN, RUSC1, S1PR3, SAMHD1, SDC2, SEC22C, SECTM1, SESN2, SETBP1, SF1, SGIP1, SGK1, SGK3, SH3RF3, SHISA4, SIRAL2, SIRPA, SLC22A3, SLC25A29, SLC25A35, SLC25A46, SLC2A4, SLC35E3, SLC44A2, SLC9A1, SLC9A6, SMARCA1, SMARCA2, SMC1A, SMUG1, SNRPA, SNTB2, SNX7, SOCS4, SPART, SPINK13, SPMIP4, SPOCD1, SPR, SPRED1, SPRY2, SPTAN1, SREK1IP1, SS18L1, ST6GALNAC4, STAM2, STAU2, STBD1, STK24, STK36, STRN, SUGP2, SUPT6H, SWAP70, SYNGAP1, SYNGR2, TAF15, TAF6, TATDN3, TCF7, TCHP, TET2, TGFB3, THAP2, THRAP3, TIRAP, TM9SF3, TMA16, TMC6, TMCO1, TMEM140, TMEM14B, TMEM156, TMEM178A, TMEM231, TMEM248, TMEM9B, TNRC18, TONSL, TOR1AIP1, TPK1, TPST1, TREX1, TRIM38, TRMO, TST, TTC33, TTLL12, TWIST1, TXNDC11, U2AF1L4, UBB, UBE2A, UBE2C, UBE2E1, UBE2L3, UBFD1, UCK1, UEVLD, UPRT, UROD, USP4, USP8, USPL1, UVRAG, VASH2, VHL, VMA12, WASHC2A, WSB2, WWP2, XK, XPO5, XPO7, XPOT, YARS1, YJEFN3, YJU2B, ZBED1, ZBTB21, ZBTB26, ZBTB33, ZBTB48, ZBTB6, ZBTB8A, ZC3H13, ZC3H7A, ZFAND6, ZFP64, ZNF177, ZNF18, ZNF250, ZNF284, ZNF433, ZNF441, ZNF512, ZNF529, ZNF547, ZNF555, ZNF669, ZNF680, ZNF805, ZSCAN9
